Paper: PMC6724219
Gene lists read by software from the paper's tables and supplementary files (Rummagene). Names were converted to human gene symbols, whatever the organism studied; row order is not kept.

Column: cells-08-00787.nxml--Target
Caption: miR-31 [66,67] while miR-155HG, which can downregulate IRAK3 [68], was found in myeloid EVs (**Table 5**)  miRNA comparison between T-cell and myeloid EVsICAM-1SP-1FBXO11p53TGF-βR2c-KitSRC-3CDK6INK4ASIRT-1IRAK3
Genes (6): FBXO11, IRAK3, NCOA3, CDKN2A, CDK6, ICAM1
